Paper: PMC11881015
Source: Rummagene, which extracts columns of genes from supplementary tables. Genes are given as human symbols even where the study used another organism, and not in the table's order.

Column: CAM4-14-e70743.nxml-TABLE_1-Gene
Genes (13): ATM BARD1 BRCA1 BRCA2 CDH1 CHEK2 NF1 PALB2 PTEN RAD51C RAD51D STK11 TP53

Column: CAM4-14-e70743-s001.docx-1-Gene
Genes (5): CHEK2 PALB2 RAD51C RAD51D TP53
